Paper: PMC10915070
Gene lists read by software from the paper's tables and supplementary files (Rummagene). Names were converted to human gene symbols, whatever the organism studied; row order is not kept.

Column: fimmu-15-1345838.nxml-Table_1-Method
Genes (13): AHR MBTPS1 PRMT1 TRAF6 CD36 PRMT5 TNFRSF4 TNFRSF18 EP300 RNF31 PTEN CCR8 IDO1
